Gene lists read by software from the paper's tables and supplementary files (Rummagene). Names were converted to human gene symbols, whatever the organism studied; row order is not kept.

Genes (5): SRSF2, U2AF1, BCOR, ASXL1, HR
Column: 13148_2021_Article_1011.nxml--Variable
Caption: covariate since analysis was restricted to only 54 patients when TP53 status was included. H3K**2**  Multivariate cox regression analysis of acute myeloid leukemia patients (n = 65)HRH3K27Me3 (continuous)BCORASXL1U2AF1SRSF2Presence of any of these mutations

Paper: PMC7841917
